Gene lists read by software from the paper's tables and supplementary files (Rummagene). Names were converted to human gene symbols, whatever the organism studied; row order is not kept.

Genes (102): PTPRC CD274 IFNGR1 F3 CD5 SELP IL2RB CD58 TNFRSF14 FCER1A CD38 CD151 CD40 ICOSLG CD47 CD101 B3GAT1 CCR2 KIR2DL1 ITGA2 CD74 ITGA2B CR1 CD14 ITGB1 PVR MCAM KLRK1 CD3D SIGLEC1 ADGRG1 CSF1R CXCR5 CD55 KLRG1 CD27 KIR3DL1 CD63 PDCD1 CXCR3 CCR5 CD1C ITGAL CSF2RB ANPEP CCR6 CD37 TFRC CLEC4C CD79B CD24 ITGA6 CD109 SIGLEC7 NRP1 CD226 CD81 LAIR1 LAMP1 TIGIT CD93 CD84 CD72 NCR1 ITGB2 SELL LAG3 OLR1 ENTPD1 SLAMF1 CD9 ITGA4 SLAMF6 CD28 CD83 CTLA4 CD99 NECTIN2 NCAM1 CD163 TREM1 CCR4 CSF2RA FAS CD82 CX3CR1 CD40LG KLRF1 LILRB1 TNFRSF9 TNFRSF4 FCER2 IL2RA SELPLG ICAM1 ITGB3 THBD CD52 ITGA1 CD200 IL3RA NT5E
Column: mmc3.xlsx-S3-surface_protein

Genes (115): DUSP4 EZR LIN7C ITGB8 PAK1IP1 LHX2 SLCO1A2 SOX9 SLC2A12 CLIC6 CACNB2 BASP1 DNAJB14 KLHL24 PCP4 PTGDS TTR SLC6A20 MYRIP PLD5 FAM221A CTSD DMXL1 PLOD2 SGK1 EFR3B SDC2 SLC16A14 PRDM16 EFHC1 DHCR7 TRPM3 DCUN1D4 RDH10 SLC16A8 PNPLA3 SMC3 NEDD4L TLCD4 ITGAV PLCB4 SIL1 DEGS1 SORBS2 CLDN19 RDH5 RBP1 FGFR2 GALNT11 MPHOSPH9 PDZD8 RNF13 KCTD4 RPE65 CSPG5 WFDC1 PDPN CA14 SEMA3C BEST1 RHOBTB3 NAV3 OR51E2 STRIP2 WWTR1 BMP4 SCAMP1 FRZB CXCL14 PHACTR2 HSPA13 SIX3 CHRNA3 ADAM9 CYP20A1 BMP7 PCYOX1 ALDH1A3 MFAP3L TRPM1 STAM2 GPAM OPCML ERMN SFRP5 SLC39A12 RLBP1 GJA1 MED8 IFT74 RGR RRAGD AKIRIN1 SPOCK1 RDH11 SLC39A6 SOSTDC1 COX15 BCAT1 LRAT SERPINF1 CALU PSME4 SULF1 DZIP1 PRRC2C APLP1 SLC16A3 KLHL21 ADTRP AHR CRIM1 LSR KRT18 TTLL4
Column: mmc3.xlsx-S5-Cluster_0

Genes (119): EFR3B ADAD2 WWTR1 RBP1 PCP4 CSPG5 SDC2 PNPLA3 BEST1 CNKSR3 MED8 SLC39A6 KRT18 SLC16A4 CRX ERMN SLC22A8 CLIC6 KLHL21 SOSTDC1 PLCB4 LRAT TLCD4 PDPN SLC2A12 EZR SIL1 ADAM9 CRIM1 DNAJB14 SLC6A20 PCYOX1 SEMA3C CXCL14 RDH11 SLC16A14 RDH10 LGI1 TRPM3 RGR SORBS2 CALU STRIP2 GPAM FRZB CA14 BASP1 SLC6A12 RDH5 HSPA13 CDH3 PHACTR2 KLHL24 CLDN19 IFT74 DHCR7 TTLL4 WFDC1 DMXL1 PSME4 SCAMP1 LHX2 DUSP4 PRDM16 RRAGD ADTRP DUSP6 LMO1 SGK1 RNF13 SLC16A8 RLBP1 RPE65 CHRNA3 COL20A1 RHOBTB3 CNDP1 SLCO1C1 SULF1 SIX3 APLP1 SLC6A13 LSR NAV3 SFRP5 MFAP3L ITGAV TRPM1 KCTD4 SLC39A12 PDZD8 BMP4 DEGS1 SPOCK1 MYRIP SERPINF1 FAM221A FGFR2 SLCO1A2 SLC16A3 SOX9 ALDH1A3 NEDD4L PTGDS PLD5 LIN7C BCAT1 TTR BMP7 ITGB8 OPCML LRP8 GJA1 STRA6 PRRC2C SMC3 GALNT11 CTSD CLCN4
Column: mmc3.xlsx-S5-Cluster_1

Genes (119): SERPINF1 ALDH1A3 LSR PRRC2C EZR SEMA3C SORBS2 SPOCK1 GALNT11 SIL1 FAM221A DNAJB14 FRZB DZIP1 RRAGD MFAP3L RDH11 BASP1 IFT74 NAV3 PCP4 RDH10 ADAM9 PLCB4 SLC6A20 EFHC1 PSME4 DUSP6 BCAT1 PHACTR2 BMP7 SGK1 ITGAV PLOD2 RGR SLC39A6 CXCL14 BMP4 DCUN1D4 SULF1 LRP8 PLD5 APLP1 SMC3 PCYOX1 DHCR7 FGFR2 LRAT DEGS1 HSPA13 TTR WFDC1 CSPG5 BEST1 GPAM PTGDS SLCO1A2 SLC22A8 SLC39A12 STRIP2 TRPM3 GJA1 CLDN19 CA14 SLC16A8 KLHL24 CRIM1 PDPN KCTD4 PRDM16 CHRNA3 RHOBTB3 SLC16A4 TTLL4 CNKSR3 DMXL1 RLBP1 PNPLA3 SIX3 OR51E2 KLHL21 LIN7C CALU COX15 CLIC6 EFR3B MED8 DUSP4 RDH5 TLCD4 STAM2 SCAMP1 NEDD4L SLC16A14 WWTR1 ADTRP PDZD8 SDC2 SLC16A3 AKIRIN1 MYRIP TRPM1 SOSTDC1 RNF13 STRA6 CRX SOX9 KRT18 RBP1 SLC2A12 ERMN OPCML SLC6A13 LHX2 SFRP5 ITGB8 RPE65 CYP20A1 CTSD
Column: mmc3.xlsx-S5-Cluster_2

Genes (118): PNPLA3 PSME4 SULF1 PDZD8 RPE65 SLC16A8 RDH10 DUSP6 BASP1 SLC16A4 CNKSR3 RGR ADAM9 SCAMP1 SPOCK1 SIL1 SMC3 TTR BMP7 TLCD4 TRPM3 SLC39A6 PCYOX1 CTSD SGK1 DIXDC1 SORBS2 ALDH1A3 SEMA3C STAM2 FRZB CA14 WFDC1 PHACTR2 CSPG5 APLP1 TRPM1 SIX3 PCP4 PAK1IP1 IFT74 SLC2A12 SLC6A13 MED8 FGFR2 STRIP2 GJA1 AKIRIN1 SDC2 DUSP4 CYP20A1 LRAT SLC16A3 BCAT1 PRDM16 RHOBTB3 DNAJB14 GALNT11 DEGS1 KLHL21 WWTR1 MPHOSPH9 KLHL24 CLIC6 RDH5 PLCB4 SERPINF1 PTGDS PLOD2 EFHC1 PRRC2C ADTRP RRAGD TTLL4 SLCO1A2 RNF13 OR51E2 GPAM CLDN19 PDPN CALU LSR BEST1 SLC6A20 NAV3 CRIM1 EZR RLBP1 MFAP3L KRT18 SFRP5 SLC22A8 DHCR7 DMXL1 NEDD4L ERMN PLD5 EFR3B RBP1 ITGB8 CXCL14 BMP4 SOSTDC1 RDH11 SLC39A12 CHRNA3 LHX2 LIN7C CRX SLC16A14 DCUN1D4 MYRIP OPCML DZIP1 COX15 ITGAV FAM221A SOX9
Column: mmc3.xlsx-S5-Cluster_3

Genes (110): SDC2 NAV3 PCYOX1 WFDC1 LRAT EZR ERMN EFHC1 SIL1 DMXL1 SCAMP1 PLD5 RDH11 CYP20A1 TRPM3 LSR CTSD SOX9 RDH5 SEMA3C EFR3B NEDD4L SLC16A8 SLCO1A2 PSME4 RBP1 DUSP4 DNAJB14 LHX2 TRPM1 IFT74 CALU PLOD2 ITGB8 BEST1 OPCML PHACTR2 RRAGD LIN7C COX15 PCP4 SOSTDC1 SLC6A20 CLIC6 KCTD4 BMP7 PNPLA3 MYRIP CLDN19 CA14 RGR WWTR1 PDPN SLC16A3 GJA1 SULF1 FAM221A SERPINF1 PDZD8 APLP1 PTGDS ADAM9 PRDM16 RDH10 BMP4 SORBS2 DHCR7 CSPG5 ADTRP SMC3 SLC39A12 AKIRIN1 CHRNA3 GALNT11 RPE65 MED8 SGK1 CRIM1 RHOBTB3 ITGAV SLC39A6 HSPA13 PAK1IP1 BASP1 SPOCK1 KLHL21 MFAP3L FRZB CXCL14 BCAT1 DCUN1D4 TTLL4 STRIP2 OR51E2 SLC16A14 RLBP1 TLCD4 SIX3 DZIP1 DEGS1 STAM2 KRT18 RNF13 PRRC2C TTR ALDH1A3 KLHL24 PLCB4 SFRP5 SLC2A12
Column: mmc3.xlsx-S5-Cluster_4

Genes (118): DUSP6 EZR FGFR2 KRT18 ERMN TRPM1 DHCR7 AKIRIN1 SOSTDC1 FAM221A IFT74 CHRNA3 TLCD4 ITGB8 STRA6 CSPG5 RDH11 PDPN TTR CNKSR3 PRDM16 RNF13 SFRP5 PTGDS EFR3B WFDC1 MED8 CRX BMP4 FRZB MFAP3L PCP4 SLC6A20 RGR SEMA3C PDZD8 PRRC2C SLC16A8 SERPINF1 LSR CXCL14 CALU SLC6A13 BCAT1 ADTRP SLCO1A2 PLD5 LHX2 STRIP2 SLC2A12 PHACTR2 CACNB2 RRAGD RDH10 HSPA13 RBP1 SGK1 SLC39A6 KLHL21 SMC3 SCAMP1 CLDN19 PCYOX1 NEDD4L LRP8 NAV3 ITGAV RLBP1 OR51E2 TRPM3 RHOBTB3 TTLL4 WWTR1 CA14 SLC39A12 SLC16A3 SIX3 DEGS1 PLOD2 CLIC6 ALDH1A3 CTSD SLC22A8 KCTD4 CRIM1 BEST1 RPE65 LIN7C SLC16A4 DUSP4 SLC16A14 GPAM LRAT CDH3 SIL1 PNPLA3 BMP7 ADAM9 SPOCK1 DNAJB14 SORBS2 BASP1 PSME4 SDC2 APLP1 DZIP1 SULF1 MPHOSPH9 CYP20A1 GALNT11 OPCML RDH5 SOX9 GJA1 DMXL1 KLHL24 PLCB4 MYRIP
Column: mmc3.xlsx-S5-Cluster_5

Genes (122): PTGDS MPHOSPH9 LIN7C SORBS2 SFRP5 CHRNA3 FGFR2 MFAP3L BASP1 MYRIP TRPM3 PDZD8 DZIP1 NAV3 SOX9 STRIP2 BEST1 ADTRP DUSP6 TTR TTLL4 DEGS1 APLP1 SLC6A13 AKIRIN1 GJA1 SLC2A12 BCAT1 PLCB4 SGK1 GALNT11 CNDP1 ITGB8 CNKSR3 CACNB2 NEDD4L ALDH1A3 PCP4 TRPM1 RDH10 SLC6A20 WWTR1 PSME4 DCUN1D4 CALU SIL1 EZR CSPG5 CRX OR51E2 BMP4 RBP1 RLBP1 GPAM ADAD2 CLCN4 SMC3 WFDC1 FRZB ERMN LRAT IFT74 RDH5 SLC16A4 KRT18 SOSTDC1 COX15 PDPN RDH11 PNPLA3 PHACTR2 EFHC1 RHOBTB3 RNF13 CXCL14 LRP8 SERPINF1 LHX2 SDC2 PLD5 EFR3B KLHL24 ADAM9 SEMA3C LSR DHCR7 CA14 KLHL21 SULF1 ITGAV RRAGD SLC16A14 CTSD SLC16A3 KCTD4 CRIM1 SPOCK1 FAM221A STRA6 SCAMP1 DMXL1 BMP7 OPCML MED8 RPE65 CDH3 STAM2 TLCD4 CLDN19 CLIC6 SLC39A12 DUSP4 DNAJB14 PRRC2C SLC39A6 SIX3 RGR PRDM16 SLCO1A2 PCYOX1 SLC16A8 SLC22A8
Column: mmc3.xlsx-S5-Cluster_6

Genes (129): CRX SLC2A12 FGFR2 LIN7C CDH3 BEST1 RHOBTB3 CLIC6 SLC6A20 RGR PLCB4 PLD5 PCP4 PCYOX1 ADTRP TTR DZIP1 SCAMP1 CALU OR51E2 SLC22A8 BCAT1 PRRC2C ADAD2 SORBS2 RDH5 CHRNA3 SGK1 CXCL14 SERPINF1 EFHC1 COL20A1 DMXL1 TRPM3 KLHL21 KCTD4 CLDN19 RDH11 CA14 ERMN TTLL4 SLC39A12 PSME4 SFRP5 CACNB2 SLCO1A2 SIX3 ADAM9 CTSD KLHL24 DUSP6 WWTR1 SLC39A6 TRPM1 CRIM1 RPE65 CLCN4 FAM221A SLC16A14 LRAT TLCD4 LHX2 PDZD8 DUSP4 MFAP3L DHCR7 RRAGD BASP1 PDPN LRP8 LMO1 BMP4 MED8 APLP1 SPOCK1 PRDM16 SDC2 NEDD4L SLC16A3 GALNT11 ALDH1A3 KRT18 SOSTDC1 SLC16A8 SULF1 NAV3 DCUN1D4 PHACTR2 ADORA2B AKIRIN1 GPAM SLC6A12 ITGAV RBP1 HSPA13 SLC16A4 GJA1 FRZB COX15 RNF13 STRA6 WFDC1 STRIP2 SIL1 EFR3B BMP7 PNPLA3 EZR LSR HPD CSPG5 MYRIP IFT74 SLC6A13 RLBP1 LGI1 CNKSR3 SEMA3C SOX9 SLCO1C1 CNDP1 DEGS1 SMC3 CYP20A1 ITGB8 OPCML PTGDS DNAJB14 RDH10
Column: mmc3.xlsx-S5-Cluster_7

Genes (128): PLOD2 APLP1 EZR DUSP6 DHCR7 WFDC1 SIL1 HPD PCP4 ALDH1A3 CDH3 CNDP1 BMP7 SFRP5 LIN7C CRIM1 SLC6A13 ITGB8 DUSP4 CTSD SLCO1C1 DNAJB14 PNPLA3 SLC39A12 PRRC2C MFAP3L CLIC6 LHX2 GJA1 PDPN MED8 DZIP1 SIX3 SLC22A8 RDH10 RBP1 GPAM SLC16A4 ITGAV ERMN SEMA3C CXCL14 TTLL4 SULF1 RLBP1 SOSTDC1 PDZD8 BCAT1 CRX CHRNA3 ADAM9 RRAGD PHACTR2 TRPM1 CA14 OPCML MYRIP IFT74 ADTRP SLC6A20 PLD5 SDC2 COL20A1 STRA6 NAV3 SOX9 RPE65 STAM2 LRP8 SGK1 DEGS1 DMXL1 FAM221A SLC16A14 HSPA13 LRAT KRT18 RDH5 CSPG5 BASP1 TTR SMC3 SLC16A3 AKIRIN1 CALU FGFR2 PCYOX1 SPOCK1 SERPINF1 WWTR1 RGR SCAMP1 KLHL21 PRDM16 CLCN4 SLC2A12 EFR3B LGI1 FRZB LSR NEDD4L RNF13 TRPM3 KLHL24 PSME4 OR51E2 LMO1 BMP4 PTPRG SORBS2 STRIP2 SLC39A6 RDH11 CNKSR3 DCUN1D4 RHOBTB3 PTGDS SLC16A8 SLC6A12 GALNT11 CLDN19 ADAD2 BEST1 TLCD4 PLCB4 EFHC1 KCTD4 SLCO1A2
Column: mmc3.xlsx-S5-Cluster_8

Genes (122): RPE65 SDC2 SLC39A12 SERPINF1 DEGS1 FRZB PTGDS SORBS2 PAK1IP1 RGR APLP1 PLCB4 STRIP2 RHOBTB3 LRAT SOSTDC1 RDH11 PSME4 SLC16A3 CA14 KCTD4 BEST1 GALNT11 OR51E2 PDZD8 KLHL24 TTR CALU GJA1 ALDH1A3 RDH5 RDH10 FAM221A SLC16A8 ADTRP PDPN DUSP6 DCUN1D4 EZR SLC22A8 NAV3 SIL1 SLC2A12 WWTR1 CXCL14 CRIM1 DUSP4 GPAM SLCO1A2 AHR ITGAV LIN7C SULF1 PRDM16 EFHC1 RRAGD PCP4 CNKSR3 BMP7 PRRC2C SOX9 RNF13 CTSD SLC6A20 MPHOSPH9 AKIRIN1 TTLL4 NEDD4L CHRNA3 CACNB2 KRT18 TRPM1 CLDN19 LSR PLOD2 SEMA3C SCAMP1 PLD5 DZIP1 ERMN CYP20A1 PHACTR2 SMC3 BMP4 PTPRG KLHL21 CSPG5 HSPA13 PNPLA3 OPCML RBP1 DMXL1 WFDC1 PCYOX1 CLIC6 EFR3B HPD DNAJB14 SLC16A4 ITGB8 MFAP3L TRPM3 BCAT1 BASP1 LHX2 COX15 SLC16A14 ADAM9 FGFR2 SPOCK1 TLCD4 DHCR7 SIX3 RLBP1 STAM2 SFRP5 SLC39A6 IFT74 SGK1 SLC6A13 MYRIP MED8
Column: mmc3.xlsx-S5-Cluster_9

Genes (118): GALNT11 ADORA2B SLCO1A2 SLCO1C1 SLC6A12 SCAMP1 SLC16A12 LRAT BEST1 ERMN TRPM1 PDZD8 TLCD4 CXCL14 LHX2 LSR CTSD TDRD9 CNDP1 FAM221A BMP7 ADAD2 CLDN19 DMXL1 GJA1 TTLL4 CSPG5 RLBP1 PNPLA3 CNKSR3 CDHR5 FRZB PRDM16 RDH11 BCAT1 AKIRIN1 NEDD4L STRA6 SLC16A3 RBP1 EFR3B PRRC2C RGR SFRP5 SLC16A14 KLHL21 SLC22A8 STRIP2 MFAP3L PDPN ITGAV SORBS2 CA14 SERPINF1 BMP4 SDC2 ALDH1A3 KLHL24 SLC6A13 TRPM3 SMC3 SEMA3C BASP1 SLC39A12 MYRIP RHOBTB3 PTGDS GPAM SGK1 KRT18 DHCR7 SIX3 RRAGD ADAM9 LRP8 TTR RDH10 LGI1 SOX9 SPOCK1 PLD5 RPE65 LMO1 HSPA13 COL20A1 ITGB8 CRIM1 SLC16A8 CLCN4 CHRNA3 FGFR2 CLIC6 HPD EZR CRX RNF13 PCYOX1 CDH3 MED8 DUSP4 APLP1 PCP4 SLC39A6 SLC2A12 PSME4 SIL1 ADTRP WFDC1 SLC6A20 DUSP6 SOSTDC1 DZIP1 PHACTR2 SLC16A4 WWTR1 SULF1 OPCML CALU
Column: mmc3.xlsx-S5-Cluster_10

Genes (126): TRPM3 PLD5 RLBP1 PCYOX1 STRIP2 SERPINF1 SLC16A3 COL20A1 STRA6 DZIP1 CA14 FAM221A APLP1 ERMN PDZD8 OPCML SLC39A6 SPOCK1 PTPRG MED8 RDH5 SOX9 PSME4 SOSTDC1 PHACTR2 IFT74 ALDH1A3 DEGS1 MFAP3L CACNB2 SULF1 SLCO1A2 SLC6A12 CNKSR3 GJA1 ADAM9 LSR SLC6A13 RHOBTB3 DCUN1D4 KCTD4 WWTR1 RDH10 DHCR7 ITGB8 FRZB RGR TLCD4 CNDP1 BMP4 BASP1 EZR SLC13A3 ITGAV RBP1 SDC2 TTLL4 EFR3B SLC2A12 NEDD4L SLC39A12 SLC22A8 GPAM EFHC1 PTGDS DMXL1 WFDC1 LMO1 SEMA3C SIX3 ADAD2 SLC6A20 LHX2 PNPLA3 LIN7C BMP7 SMC3 RRAGD PCP4 SLCO1C1 LGI1 RNF13 DUSP4 AKIRIN1 CSPG5 NAV3 FGFR2 SCAMP1 DNAJB14 CDH3 SLC16A14 CTSD RDH11 CLDN19 CRX RPE65 CLIC6 SGK1 SORBS2 KRT18 CHRNA3 SLC16A4 CXCL14 SFRP5 GALNT11 HPD ADORA2B CALU PLCB4 KLHL21 TRPM1 CRIM1 MYRIP DUSP6 LRAT TTR ADTRP PDPN PRRC2C KLHL24 PRDM16 BEST1 SIL1 SLC16A8 LRP8 BCAT1
Column: mmc3.xlsx-S5-Cluster_11

Genes (54): ICOSLG CD109 FCER2 CD9 CD63 FAS CD58 ENTPD1 F3 CD163 MCAM IFNGR1 TREM1 PVR CD74 CCR5 CD200 CXCR3 CD38 B3GAT1 LAMP1 ITGA1 TNFRSF14 TFRC ITGB1 ICAM1 CD47 SIGLEC1 OLR1 PDCD1 CD151 KIR2DL1 SLAMF1 CD82 NT5E NCR1 CD24 ITGB3 TNFRSF4 CD55 CX3CR1 CSF1R CCR6 DPP4 KLRK1 CD81 CD44 PDPN NECTIN2 CLEC4C PTPRC ITGA6 ADGRG1 CD14
Column: mmc3.xlsx-S7-surface_protein

Genes (39): ICAM1 PTPRC CD58 CXCR3 FAS CD55 CD200 NECTIN2 F3 CD47 OLR1 CD81 CD63 CD9 MCAM CD109 PVR CD163 KIR2DL1 ITGB1 TNFRSF14 CCR6 CD151 TFRC IFNGR1 FCER2 CD24 CD44 NT5E ITGA6 PDPN CX3CR1 CD82 ICOSLG CD74 B3GAT1 ENTPD1 ITGA1 KLRK1
Column: mmc3.xlsx-S8-surface_protein

Paper: PMC12447320 (part 2 of 2)
